Paper: PMC10861707
Source: Rummagene, which extracts columns of genes from supplementary tables. Genes are given as human symbols even where the study used another organism, and not in the table's order.

Column: 18_2024_5145_MOESM1_ESM.pdf-2-Antibody
Genes (17): FTH1, ACSL4, HAVCR1, FADS2, DGAT1, SCD, SPP1, GPX4, TFRC, SLC7A11, CD44, ACSL1, ELOVL5, ELOVL2, PEBP1, FADS1, SLC3A2
